Source: Rummagene, which extracts columns of genes from supplementary tables. Genes are given as human symbols even where the study used another organism, and not in the table's order.

Genes (5): ICAM1 IL10 IL1B IL6 OCA2
Column: 10792_2021_Article_1692.nxml--Unnamed_0

Paper: PMC8035101
